Paper: PMC11770173
Gene lists read by software from the paper's tables and supplementary files (Rummagene). Names were converted to human gene symbols, whatever the organism studied; row order is not kept.

Column: 41467_2025_56337_MOESM10_ESM.xlsx-Supplementary_Data_7-Unnamed_3
Genes (27): ALAD, ALDOA, ANK1, BLVRB, BPGM, CA1, CA2, CAT, EPB41, GAPDH, HBA1, HBB, HBD, HBE1, HSPA8, LDHB, NIF3L1, PGK1, PNP, PRDX2, PRDX6, SELENBP1, SLC4A1, SOD1, SPTA1, SPTB, TPI1

Column: 41467_2025_56337_MOESM10_ESM.xlsx-Supplementary_Data_7-Unnamed_9
Genes (30): ACADM, ACTR2, ARPC2, ATP5F1D, ATP6V0D1, ATP6V1B2, CYB5A, ETFA, FKBP2, GSR, HADHA, HADHB, HIBCH, HNRNPC, HSD17B10, HSDL2, HSPD1, LMNA, MDH2, NDUFB7, NDUFS1, PDHB, PHB1, RPS25, SEPTIN9, SFPQ, SSB, STOML2, SUCLG2, TUFM

Column: 41467_2025_56337_MOESM10_ESM.xlsx-Supplementary_Data_7-Unnamed_15
Genes (13): A2M, ALB, APOA1, C3, FGA, FGB, FGG, HP, HPX, ORM1, ORM2, SERPINA1, TF

Column: 41467_2025_56337_MOESM15_ESM.xlsx-Figure_6f-Correlation_of_differentially_expressed_proteins_DEPs_in_CRC_HC_fold_changes_in_Exploris_480_E480_for_short_vs_timsTOF_Pro_2_TIMS_for_short
Genes (259): A2M, ABI3BP, ACAN, ACTN1, ACTN4, ADGRF5, ADM, AHSG, AJAP1, ALDH7A1, AMBP, ANGPTL2, ANXA3, ANXA5, ARMH4, ARPC5L, ASAH1, ATP1A1, ATP5F1A, ATP5F1B, AXL, AZGP1, BANF1, BMPR2, BSG, BTN2A1, C3, C4B, C4B_2, C5, C6, C8A, C8B, C9, CADM1, CADM2, CADM4, CALB1, CAPG, CARMIL1, CCN3, CD14, CD27, CD300A, CD300LG, CD320, CD44, CD55, CD59, CD6, CD84, CD93, CDH1, CDH13, CDH15, CDH19, CDH2, CDH3, CDH6, CEACAM5, CFB, CFH, CFHR3, CFI, CHODL, CILP, CLEC14A, CNTFR, COL28A1, COMP, COPB2, CPVL, CTBS, CTSL, CTSZ, DCHS1, DGCR2, DLK1, DLK2, DNASE1, DNER, DSG2, ECM1, EDAR, EDNRB, EFEMP1, EFEMP2, EFHD1, EFNB1, EMCN, EPHA4, EPHB2, F2, FBN1, FCER2, FCGR3A, FCGR3B, FGA, FGB, FGFBP2, FGFR1, FGFR2, FGFR4, FGG, FLNB, FUCA1, GANAB, GDF15, GM2A, GP6, GRB2, GUCA2A, HAVCR2, HEG1, HGFAC, HMCN2, HNRNPA1, HNRNPA2B1, HNRNPK, HP, HSP90B1, HSPA5, ICAM2, ICOSLG, IDH2, IGFBP4, IGFLR1, IL10RB, IL18BP, IL2RA, IQGAP1, ITGB1, ITIH1, ITIH2, ITIH3, ITIH4, JAG2, JAM3, KIRREL1, KLRD1, KRT18, KRT19, KRT7, KRT8, LAIR1, LAIR2, LAMA4, LAMB1, LAYN, LDLR, LMNA, LOC102723407, LPA, LRP1, LRP2, LSAMP, LTBP4, LUM, LYPD2, LYPD3, LYVE1, MADCAM1, MAN2A1, MAPT, MATN4, MBP, MCAM, MEGF9, MMP7, MMRN1, MYL12B, NCAM1, NCAM2, NECTIN1, NGFR, NOTCH1, NOTCH2, NRG4, NTM, OLFM4, OPCML, PCDH1, PCDH12, PCDHGC3, PCDHGC5, PDGFRB, PDIA3, PEAR1, PGA3, PI16, PIK3IP1, PLEC, PLXDC1, PLXDC2, PODXL, PODXL2, PPT1, PRDX3, PRELP, PRG2, PRKCSH, PRND, PROCR, PSCA, PTPRJ, PTPRM, QPCT, RAB7A, RCN3, REG1A, RELT, RHBDF1, RNASE1, RNASET2, RNF13, RNF150, RNF167, ROR2, RTN4RL2, SCGB1A1, SCUBE2, SDK1, SELL, SEMA7A, SERPIND1, SFRP4, SH3BGRL3, SHISA2, SHISA5, SHISA8, SIRPA, SIRPB1, SIRPB2, SLITRK1, SPINT2, SPOCK2, SPTAN1, SST, STOM, STX7, SUSD1, SUSD5, TFF1, TFF2, THBD, THBS4, TMED3, TNC, TNFRSF14, TNFRSF19, TNXB, TPPP3, TRHDE, TYRO3, VASN, VCAN, VCL, VPS37C, WIPF2
